Paper: PMC4625016
Gene lists read by software from the paper's tables and supplementary files (Rummagene). Names were converted to human gene symbols, whatever the organism studied; row order is not kept.

Column: pone.0141429.s002.xlsx-Sheet1-Unnamed_1
Caption: and untreated HS-5 cells and fold changes in all 84 genes are detailed in **S2 File**  PathwayFinder RT2 Profiler PCR Array.(XLSX)  Click here for additional data file
Genes (82): AKT1, ANGPT1, ANGPT2, APAF1, ATM, BAD, BAX, BCL2, BCL2L1, BRCA1, CASP8, CCNE1, CDC25A, CDK2, CDK4, CDKN1A, CDKN2A, CFLAR, CHEK2, COL18A1, CXCL8, E2F1, ERBB2, ETS2, FGFR2, FOS, GZMA, HTATIP2, IFNA1, IFNB1, IGF1, ITGA1, ITGA2, ITGA3, ITGA4, ITGAV, ITGB1, ITGB3, ITGB5, JUN, MAP2K1, MCAM, MDM2, MET, MMP1, MMP2, MMP9, MTA1, MTA2, MTSS1, MYC, NFKB1, NFKBIA, NME1, NME4, PDGFA, PDGFB, PIK3R1, PLAU, PLAUR, PNN, RAF1, RB1, S100A4, SERPINB5, SERPINE1, SNCG, SYK, TEK, TERT, TGFB1, TGFBR1, THBS1, TIMP1, TIMP3, TNF, TNFRSF10B, TNFRSF1A, TNFRSF25, TP53, TWIST1, VEGFA
